Paper: PMC9887761
Source: Rummagene, which extracts columns of genes from supplementary tables. Genes are given as human symbols even where the study used another organism, and not in the table's order.

Column: 13023_2023_Article_2619.nxml--Gene
Caption: occurring nonhuman primate models of rare human disease are being discovered and developed (Table **1**)  Select rare diseases in humans with nonhuman primate models identifiedCLN7GALCCLCN2PLP1PDE6CBBS7TGVWFMLH1KRT5
Genes (10): BBS7, CLCN2, GALC, KRT5, MFSD8, MLH1, PDE6C, PLP1, TG, VWF
